Paper: PMC3526425
Gene lists read by software from the paper's tables and supplementary files (Rummagene). Names were converted to human gene symbols, whatever the organism studied; row order is not kept.

Column: 1471-2164-13-572-S3.xlsx-Th2_specific_genes_Th2_up-Motif
Caption: interferon regulatory factor (IRF) family of TFs (p-value = 2.5 e-6), IFN-stimulated genes factor **3**  Additional file 3Table S2. Additional data file 3 is a table listing the enriched transcription factor binding motifs in the set of Th2 specific genes and the overlapping genes, and the full listing of predicted STAT6 binding sites and the overlapping genes with the published promoter associated STAT6 targets  Click here for file
Genes (25): ID2, ZBTB38, CD84, TBC1D4, SMC4, CEP55, SLC39A8, IKZF2, DUSP6, MBOAT7, MAP2K6, NRP2, PDE9A, IL3, GAB2, IFT80, SOCS1, RAB30, NDFIP2, GAD1, PHLDA1, CAMK2D, DAPK1, CSRP2, SMAD2

Column: 1471-2164-13-572-S3.xlsx-Th2_specific_genes_Th2_down-TF_binding_prediction
Genes (56): STRIP2, CDKN1A, GCSAM, MVP, GALNT10, AIM2, EIF2AK2, EHD4, IFI30, ASPHD2, IFIH1, PLAAT4, IFI16, TCP11L1, OAS2, CCL2, RHOU, CRISPLD1, IRF8, CD274, SP100, LAG3, PARP14, EPSTI1, DDX60, GBP4, TJP2, TDRD7, RIGI, BST2, IL1B, ISG15, PARP9, LIF, IFIT5, IFI6, TNFSF10, MX1, IRF7, PLSCR1, JUN, IFIT3, LAMP3, IFIT1, HERC5, OAS3, IFIT2, DTX3L, NCF1, LAP3, USP18, STAT1, CCND2, GPR155, SAMD9L, CCDC6

Column: 1471-2164-13-572-S3.xlsx-STAT6-STAT6
Genes (922): DFFB, HNRNPR, ANKRD18A, BCL2L13, POLR3C, ATP5F1E, ITPK1, ABCC5, ZNF687, CA13, TCF12, ACP3, CLPB, IWS1, SCN9A, ERP27, KARS1, STK17A, F2RL1, SLFNL1, EIF4G3, DDX55, CRK, FOXA3, ZNF79, LRRTM2, CD38, TONSL, AK3, SLC27A3, TAF15, PLEKHA8, GABARAP, SKI, TRPV5, ALOX5AP, CCL2, RBM12, CREB3L1, H2AC6, SLC7A2, SLC15A1, PGPEP1, HELZ, HELB, STK36, MTPAP, ZNF470, PYGO2, GEN1, A1BG, SLC25A51, CHID1, TMEM126B, ARRDC5, B4GALT3, NUP153, WASHC5, ECT2L, SEC24B, PSMD3, KIF24, MEPCE, ULK2, ANK1, PDLIM1, RBM42, EXO1, METTL3, RALA, EIF1, PIMREG, RHPN1, FKBPL, HDAC7, IFT88, SAV1, DDOST, UNKL, TARS1, GLRA3, CDK5R1, TXN2, STXBP3, GNB2, H6PD, TEX14, PDHA1, ZNF419, TLR3, AFG2B, ZNF559, AP1G2, NSUN5, XPOT, TALDO1, ENY2, IGBP1, SCN1B, PLD4, NCOA5, TRIM15, TEX12, TTLL8, IL10RB, TSSK4, DYNC1I2, ZNF682, CNNM2, MRPL30, ZNF181, KIAA0586, UNK, COA4, UBR7, NABP2, PCSK7, CST11, SLC25A18, PIK3R1, CITED4, UCP3, ZNF337, SP140L, PAAF1, SLC38A10, BARHL2, SERTAD3, CHFR, GPR39, WDR45, HPS1, DCP2, GJB3, MLF2, CD40, METTL13, EXT1, GPSM2, MAPK3, ZNF544, ZNF454, IFT22, POLR2F, NEK11, PTK6, OSGIN2, KIF1C, ZNF551, MGAT1, COX10, SMCR8, CYP1B1, CHURC1, POLA1, SLC17A6, ORC6, MVB12A, CAMK2A, SETMAR, TMEM43, SEMA4B, CPEB3, GMDS, MITD1, CPNE7, ADM, GTF2IRD2, CD33, ZNF367, OR5I1, CHKA, DENND6B, FLOT1, NFATC4, SMG1, DPAGT1, TAF1D, IRF8, NAPA, TCAF2, HGFAC, VSX2, SPATC1, GZMB, CDC26, HMMR, PPP4R3B, CHAMP1, SIM2, MARCHF5, PIGQ, HCCS, RAB9B, MON1B, SART1, TMEM204, GOLGB1, CAP1, IRF7, TMEM214, IARS2, ZNF622, MYOD1, ELL, UBB, CTSZ, ARF1, PDGFB, GLB1L3, RPLP2, ZNF410, DDB2, IRAK4, EIF3I, EID3, EXO5, MRPS14, CTSC, HAO2, ZNF433, BSPH1, SNRNP27, ZNF230, GLYR1, PSMA8, GJA10, GMPPB, GTF2IRD2B, LCMT2, IRF2BP1, SMPD4, SYF2, SHISA2, SLC35C1, IRGQ, ZNF793, TMEM59, VRK1, VCF1, IFT20, CES5A, ZSCAN23, HYAL1, NFKB2, TAS2R38, ZNF578, EIF1AD, LIAS, SNX29, PWP2, GDF15, PLP1, DDX23, CLDN8, EFCAB3, SLC15A5, RPAIN, ARHGEF16, AAGAB, TMEFF2, PIH1D2, EFCC1, EIF1AY, ECEL1, TMEM69, NRCAM, UTP11, NDUFA12, ZNF655, TAF7L, ADAMTSL2, CTSO, TEP1, FZD10, DENND5B, MOXD1, KEAP1, WDR20, KPNA5, EXOSC10, COPG2, BCAT2, TXNL4B, EIF4ENIF1, SLC35D2, GRIA2, PHLDA3, TEX2, MIER3, CD99, NDUFC2, HNRNPA3, REEP2, SCRIB, DDX56, TANC1, NAA38, DZIP3, ZNF592, ATXN7L2, INO80, ZNF225, DEK, CD46, ZBED4, BET1, TBL2, TOR3A, HEBP2, ORAI1, ZNF345, RAPGEF5, SLC25A44, CABLES2, FUBP3, PDSS1, AMH, NUDT2, UTS2B, WASHC2C, TMOD3, RIMKLB, ARMC10, ACTA1, SUGT1, PUS3, FKBP4, CDH12, ANO6, RBM17, ZNF582, KDM4E, PHC3, GNA14, FGFR2, FBLN5, PAPSS2, NPTN, XPC, INCA1, CARS1, IQCE, NUDT6, SDHAF2, AGT, ATP6V1F, CDKAL1, FBXO2, NIPSNAP3B, FAM78A, PRAG1, RNPEP, FGF4, CHCHD6, ENTPD6, NSFL1C, FSD2, CCDC125, NCF1, C2CD4A, SMC6, ARL17B, TPX2, ANAPC4, PRPF4, PRRC2C, KIF3C, ZNF221, PLCL1, ZSCAN22, LRP5, NIPSNAP3A, GPATCH4, PLAAT3, LRP6, RAD51C, ZNF260, CHRNA5, SCAF1, EDEM2, ORC4, KIAA1143, COG7, TAF4B, TNIP2, NUDCD2, DCBLD2, EXPH5, KCND3, RPL9, ALOX12, OR9Q1, DCTPP1, EIF3CL, GARIN5B, FYRD1, RNPC3, RNF115, PDPK1, NKG7, VIPR2, ELOVL6, GAD2, SLC9B2, NIFK, CXCL11, AIM2, NDFIP2, PSMC3, C1D, BIRC6, COL6A2, ADAMTS12, LPP, LMOD1, CPNE1, VCAN, SIGLEC15, REPS1, P2RY11, SLC1A6, FNTA, THEM4, SLC25A1, PRL, BST2, EIF3C, GALNT10, ZC3HAV1, LENG9, TADA3, SOCS3, DNAJC9, OIT3, MCM6, ARSB, CEP162, PCDHGA3, ZPBP2, VAMP4, LRRN4, PRICKLE2, TMSB10, DYNLT2, CSRP3, NDEL1, FKBP1A, AFF1, SIVA1, PSRC1, CLCNKB, BATF3, SLC22A4, NMI, DSP, ZNF227, FZD5, FANCM, MXRA5, THAP12, LPO, TBC1D19, TIPE2, PTAR1, SLC35G5, ST6GALNAC2, RFC2, HCN4, POLE2, BIRC5, PRSS3, MRPL28, CDC7, MAPK11, NLGN3, ITIH4, ZBTB42, RPL28, SDR39U1, ZCWPW1, RTKN, ZCCHC10, CEACAM7, GPD1L, LY6G6D, SH2D1B, ING3, CISH, LOXL2, DYNLL2, ZNF226, SP100, UHRF2, SERGEF, MYD88, SLC35B3, PTCD3, TBXT, VDAC2, ZYX, PURB, SREK1IP1, DNAJA3, ZNF25, DPY19L4, HOXA1, KCNE5, CXCR2, GPR85, ARL6, HSPE1, TRMU, DHX38, NRIP3, UBR1, TAF1B, XKR6, ALDH16A1, POLR2I, NDST1, BCAR1, KCNA6, CLEC1B, NDUFB7, CCND1, B3GALNT1, ZFYVE16, CASP4, TMEM109, FBXO44, RPS9, CDYL, SHMT1, FAM32A, TMEM107, ZNF140, BECN1, LMO7, SELENOP, YARS1, LYNX1, ARL11, PNISR, SLC49A3, ZSCAN2, PIM2, SLC47A1, VPS35, ANKRD53, NLRP6, KRABD3, ATP8A2, PTGES2, TSHB, MRGPRX3, EYA4, ZNF570, KHNYN, HERC5, FLRT2, SPINT2, AGRP, CTNNA3, HEATR1, GPR153, ARL17A, POLM, UBE2L3, NPDC1, KIF2A, ETV6, SLC12A2, ADAMTSL3, CSTF2T, HAUS2, LDHAL6B, PRAC2, LMX1A, LRRFIP1, FNDC3A, NTAQ1, SRRM1, FAM107B, IFI16, FBXL13, ZNF785, ASTE1, YTHDC2, RAB20, UXT, ZFAND4, MAGOH, ZNF576, LMNB1, PDE6B, MLN, MCM3, SYNGR1, SND1, LCMT1, GAR1, ZNF71, MAK16, PLSCR1, TPMT, MICAL1, PRKAA1, SCAF11, HNRNPH1, GAS1, TMEM154, COX15, FCRL4, GIPC1, THOC7, RPS21, ELP3, WARS2, FKBP14, CAD, LLGL2, RPL18A, ZNF660, SFT2D1, H2AC8, ATG4C, PDCD2L, INSIG1, MTIF2, GTPBP8, ACOXL, TK1, DNAH12, GNG7, MAN2C1, IRAK1, MAGEA2B, STAB2, GLIPR2, LHCGR, GPM6B, ARMC5, DBT, CCDC102B, SHTN1, DOCK10, SON, MYO5B, CLCA1, ZNF774, KLHDC4, PEX14, FBP1, MRPS18A, TP53INP2, CUZD1, PIGT, AK7, ATAD1, TIMM9, BAG3, IPO8, UQCRQ, MCAM, DNAH7, C2CD4C, ZFP36, NDUFA9, CCND2, SERINC5, ANKRD28, TMEM143, AFG2A, CASP10, ZBTB37, SH2D3A, LATS2, SACK1G, SEC61G, SLCO6A1, SPATA19, PHYKPL, PKN3, VPS33B, COASY, GAPDHS, KRTAP21-3, YME1L1, ADPGK, KRTAP4-2, KIAA0040, SLC45A1, LRRC57, LIF, ROR1, CWC25, DCAF13, NSMCE1, ZBTB34, MGAT2, DNAH14, NEIL2, KIF15, ADIPOR2, NPC1, PGF, TRIM6, GCSAM, NPRL2, BCLAF1, BACH2, PRDM11, TRAK1, TJP1, MT1A, PRDM5, ETV7, RMND5A, NRSN2, PNPLA4, ATP6V1C2, KNL1, NGRN, CCR1, HSP90B1, RPL8, AQP4, PIP5K1A, AP1G1, ZNF286A, ROBO1, AMN1, ORC1, PUS7L, GART, ATP10A, CDC20, SIGLEC12, MBD5, TIAL1, MRPL32, CBLN3, PSMA2, MTM1, OR5T1, SAMD12, UBXN8, BTBD1, PSIP1, CCT8, TBL1XR1, ZFP62, C1QL4, NAV2, PALS1, EID2B, C1QTNF6, CACNB4, MASTL, RGS11, SUPT4H1, ELOC, GCLM, CEP290, CABIN1, FAT4, CPSF7, MBD6, CCNA1, PCDHA13, EIF3E, THBD, SUCLG1, TRIM6-TRIM34, ICAM1, IL2RA, RICTOR, ZFP3, BMP7, ABLIM1, IL12A, CALB1, ZNF112, MOB3C, SOCS1, CCL13, NOP53, SAMD13, OVOL2, EDEM3, RAB26, OR5M3, AVPR2, CAMTA1, INTS8, RBM7, MTSS1, DNAH3, HEATR6, SLC22A14, CD63, LSR, VPS13B, LONRF3, EHD3, PDZK1IP1, KHDRBS1, KDM6A, PDS5B, GTF3C3, ZNF460, MLX, LRFN2, ZC3H7B, PARP14, RDH11, HINFP, DCX, CAPN11, IL2RB, RCSD1, FAH, GFRA2, MNT, ERGIC2, FBLN7, IQCH, VPS37B, ZNF17, RBM3, MYCL, DCLRE1C, CIB1, CD40LG, PHKB, NAA35, STARD9, RANGRF, KDM8, RHBDL1, HMGB1, SULT1A2, ATP6V1G3, TBC1D31, LRRC61, AFMID, PGRMC2, RWDD1, SLC6A3, NDST2, ZNF200, CALM2, RPAP1, ATAD5, AGTRAP, PLSCR4, CUTC, ABI1, ZNF584, OTOR, NEK9, ATP8B3, CDKN1A, STX3, ZNF302, POLR3B, CCNB1IP1, MPHOSPH8, ZNF354B, PRELID2, ARHGEF10, CCR9, RIMS3, ARHGAP45, IZUMO1, SYMPK, MTHFS, BANF1, ANKRD33B, MRPL42, ADAT1, ZNF224, GPCPD1, ZBTB2, ANKS4B, CFAP74, SLC38A5, RABEPK, SNX13, ZNF213, ZCCHC8, PGK1, CCAR2, GOLGA2, CCDC42, IRS1, KRT71, ISOC2, GSK3A, TMEM144, CLIC2, SH3RF3, CST6, CWH43, OR8B12, RSL1D1, TUBD1, TTC14, CRISPLD1, LBX2, RHCE, MAPDA, TTC9C, MAPK10, TMX3, CD3E, SLC40A1, KIR2DL1, IFI35, SYNGR4, SH3GLB1

Column: 1471-2164-13-572-S3.xlsx-STAT6-Unnamed_1
Genes (77): MYO18A, NUDCD2, ME2, MGAT1, CISH, NSUN7, TLE5, TRAK2, IKBKE, TRIB1, SOCS1, ACIN1, HES1, HEMK2, ATAD2, IL7R, RASGRP3, NEK8, GPR171, LINS1, TMCO6, LEPROTL1, PITPNB, DLGAP5, SNX1, DUSP2, ZHX2, SYTL3, BCL6, CD109, TSPAN31, HMMR, STARD4, KLHDC2, ZNF704, PCED1B, SLC3A2, PTPN22, ADAR, SPINT2, TBC1D23, RNF168, MPHOSPH9, IL1RAP, VAV3, TNFRSF14, TBC1D4, IKZF3, CAMK2D, STAG2, BSCL2, ZNF790, WWC3, MOB3A, KLHL6, LYSMD2, TMEM71, SLFN12L, ZNF569, SUB1, RRS1, NUP35, TNFAIP3, MYH9, LCP2, TRAF3IP3, ZNF616, INO80, ARHGAP25, ZNF570, SLC39A8, EGR2, MAPKAPK3, PLEKHB2, CIAO2A, KLF12, RGS12

Column: 1471-2164-13-572-S3.xlsx-STAT6-Unnamed_2
Genes (8): NUDCD2, INO80, SOCS1, ZNF570, MGAT1, SPINT2, HMMR, CISH

Column: 1471-2164-13-572-S2.xlsx-Th0-Gene_symbol
Caption: the most significantly up-regulated Th1 specific transcripts (Table 1, Figure 3A, and Additional file **2**)  Additional file 2Table S1. The following additional data are available with the online version of this paper. Additional data file 2 is a table showing the full results of the LIGAP analysis  Click here for file
Genes (30): DMD, PCDHA13, MOB3B, PCDHA12, NOVA1, AHNAK2, PCDHA10, CFAP263, GNRHR, KCNIP2, MAP3K8, PCDHA11, IFNG, PCDHA7, PCDHA4, TRAK1, PCDHA3, PALLD, PCDHA5, PCDHAC2, IRX4, PCDHA8, KPNA6, CSMD2, PCDHA2, TEX14, PCDHA1, PCDHA6, PCDHA9, PCDHAC1

Column: 1471-2164-13-572-S2.xlsx-Th1-Gene_symbol
Genes (48): LYN, GPR55, CCR1, CTH, B3GALNT1, METRNL, KDM7A, P2RX5, IL33R, HAVCR2, AHCYL2, EPG5, ELOVL4, KLRC2, SLAMF7, CXCR6, PGAP1, GPR84, MAF, GLUL, SOCS3, PPP1R3C, RORC, DMD, STAG3, BBS12, PALLD, KLRC1, KIF5C, ZNRF1, GPR155, IL18RAP, IFNG, PRG4, MAP3K8, IL18R1, CXCL11, HECTD2, PRR5L, SLC25A44, MAP4K4, TWIST1, MCTP2, DDIT4L, CASP4, PMCH, SERPINB1, LINGO4

Column: 1471-2164-13-572-S2.xlsx-Th2-Gene_symbol
Genes (442): ARHGAP18, RAPGEF2, MX1, PGA4, GPR155, ANK3, DDX60, GAD1, IQGAP2, OSBPL1A, PTPN20, CES4A, RGS9, FAM184A, PLCL1, SNTB1, OSM, B3GNT5, ALCAM, IFT80, GPRIN3, CALD1, KRT1, SLC4A7, USP18, OAS2, SLC27A2, EIF2AK2, ETNK1, CDKN1A, RIGI, LMO4, DCBLD1, CLEC4A, UBE2F, CTNNAL1, PTPRN2, SLC26A6, PLSCR1, HERC6, RRS1, TGIF1, IFI44, EGFL6, DYNC2LI1, GIMAP6, EVI2B, ADGRV1, BMP2K, REEP1, ITPRIPL2, DMD, CXCR3, NFIL3, GAB2, TCF7, TLR1, SLAMF1, EMP1, ATXN1, TCP11L1, TPRG1, NDFIP2, STAT1, CCL22, TBX21, STK3, BCL2L14, STAMBPL1, DAPP1, MAST4, MAP2K6, RNF125, ST8SIA4, CUX2, SPINT2, CCL3, KIAA1671, IPCEF1, RAB30, MCOLN2, CXCR4, AMPH, IL10RA, CEP55, IRF7, RBMS3, HRH4, ANKH, PPP1R14A, PAM, SASH1, SCO2, CAMK2D, ELAPOR2, DDC, XIRP1, CXCL9, PYHIN1, MRPS26, PPARG, MARCHF3, VGLL4, LPAR3, PRKCA, SPTLC2, FRMD6, PLN, CCL3L3, ZBTB32, IFIT3, TIFA, IL12RB2, NRP2, SP100, BCAR3, GBP1, SERP2, SMAD2, GATA3, WWC3, IGFBP4, STAT2, SLC44A1, HOMER2, GPCPD1, IFI16, TJP2, CD55, GADD45B, SMC4, GIMAP8, STING1, TBC1D4, CD274, EPAS1, CCDC6, CTNS, CCDC50, GIMAP7, DLC1, RBMS2, ISG15, CCDC86, ID2, NSMCE1, APOBEC3G, PARP9, IFI6, BCL6, CPNE2, PGAP1, GPR183, RHEBL1, LTA, IFI30, CCL17, MFAP3L, GNLY, LIPA, NEK6, PLPP1, HECW2, PDE9A, IL15, SAMD9L, CPNE8, IL1RN, ABHD6, P2RY14, PITPNC1, MX2, FHL2, TPR, CLDN1, SOCS1, TSPAN13, AKAP13, IFIT2, PASK, QKI, CLEC2B, HERC5, IFIH1, STAT4, ANXA2, TRAF5, IDO1, ISG20, TNFSF13B, VSIG4, MBOAT7, DNAJC12, PAG1, SLC47A1, PLEKHH2, CNKSR2, PLAT, ESR1, AGAP6, SIRT1, PCTP, AOAH, CDCP1, AGAP4, SLC26A11, AIM2, NFU1, CHST2, PGA5, TSC22D1, GPR174, KCNK5, ZC3H12D, DHTKD1, EHD4, CXCL1, PTPRO, MAOA, DUSP6, GZMK, GBP4, LIMA1, GCA, SOCS2, GNAI1, EEIG2, CTLA4, TRIM22, RXRA, BHLHE40, FAS, RUNX2, OPTN, ADGRE1, CYFIP1, CCL4, MAOB, GIMAP1, FAM185A, GCSAM, LRRC32, XAF1, RAB27B, FILIP1L, IFIT1, RDX, GRK3, TIMP1, PPP3CA, ZNF488, IL3, MICB, DUSP16, MVP, LY96, SP110, KSR1, OAS3, NELL2, CASP1, SNX25, XRN1, SLC39A8, RAB11FIP5, JUN, IFNG, PDE4A, CCL2, DAPK1, ASPHD2, TNFSF10, IL1R2, CLCN4, TMEM71, PLA2G4A, DHX58, WIPF1, CLDN5, SOD2, GALNT10, DACH1, SETBP1, PLXDC1, PALLD, SAMD9, DIPK1A, CMTM3, GIMAP5, CD84, IL17F, DTNA, USP15, ZNF697, CIMAP1B, MBOAT1, CCL20, HTR2B, SELL, ABCD3, VSIG10L, DLG5, KIFAP3, LAMP3, CXCL5, RHOU, SDC4, AGAP5, CCL3L1, SMAD3, ASAP1, SP140, CD244, BCL2L11, CRH, ADGRA3, NAPSA, CCL8, GBP5, ZBTB38, GPR18, NCF1, TDRD7, AGAP9, ZBED2, ADHFE1, CD9, IKZF2, LGMN, BASP1, PGA3, IRF1, TYMP, ATP9A, SYTL3, GIMAP4, NEXN, OAS1, EPSTI1, MB21D2, SLC37A3, TNFSF11, SIK3, IL17RB, ABAT, KLHDC7B, ATP6V0A2, POGLUT2, STRIP2, SH3BP4, LTB, CDC45, EFNA5, VCL, KPNA6, CPM, MYO3B, TRIM6, HHIP, IL1B, BST2, DIAPH3, MICA, MEF2C, MAPK1, PIK3CG, IL1A, USP35, PAWR, IRF8, DTX3L, MAP3K8, SLAMF7, BSPRY, PTPN14, SLC41A2, THBS4, NFE2L3, AUTS2, F5, ALPK1, QPCT, CXCL10, CD226, CSRP2, PDE4B, S100P, ALKAL2, NIPA1, RNF138, NCF4, PLAAT4, PNMA2, IFFO2, PDGFA, ANXA3, LAP3, OASL, SCPEP1, PDE7B, TREML2, NT5C3A, IGSF11, LIF, CRISPLD1, IL36G, PHLDA1, STAP1, EBI3, LGALS3, TMEM140, FAM171A1, ETFB, CD2, APOL3, IFI44L, ITIH1, SIGLEC10, ENPP2, JAML, HRH1, PERP, COL6A3, TESPA1, LGALS9, ASIC1, IGSF3, FASLG, NTRK1, FOXP3, SYNM, CD8A, RASGRP3, FAM13A, IFIT5, LAG3, CCND2, G0S2, PARP14, RNF146, AKAP12, CHN2

Column: 1471-2164-13-572-S2.xlsx-Th0_Th1_Th2-Gene_symbol
Genes (34): CCL8, CXCR6, PRR5L, P2RY14, GZMB, PPP1R14A, ANXA3, PDE7B, IGSF3, SETBP1, PTPRO, FAS, CXCR5, DMD, IL21, BSPRY, CRISPLD1, PALLD, EPAS1, TPRG1, IL12RB2, IL26, OSBPL10, TBX21, IDO1, MCOLN2, MAP3K8, ATP9A, IFNG, SLAMF7, XRN1, LPAR3, ENPP2, MCTP2
